Paper: PMC10730087 (part 3 of 4)
Source: Rummagene, which extracts columns of genes from supplementary tables. Genes are given as human symbols even where the study used another organism, and not in the table's order.

Column: develop-150-201899-Dataset2.xlsx-M_v_CM_M_up-ext_gene
Caption: Click here for additional data file
Genes (1313): A2ML1, AAK1, AAMP, AARS1, ABCB4, ABCB6, ABHD12B, ABHD17B, ABLIM1, ABRAXAS1, ACAA1, ACACA, ACADM, ACAP1, ACOXL, ACP6, ACSL4, ACVR1C, ADAMTS16, ADAMTS19, ADAMTS20, ADAMTSL2, ADCY5, ADD2, ADGRE2, ADGRG5, ADGRG6, ADGRV1, ADRA1D, ADSL, AEN, AGFG2, AGMAT, AGO1, AGPAT1, AK4, AK5, AKAP7, AKNA, AKR1C1, AKTIP, ALDH1L2, ALDH3A2, ALG13, ALK, ALPG, ALPP, AMN1, AMY2B, ANG, ANKHD1, ANKRD11, APBB2, APCDD1, ARFGEF1, ARFGEF3, ARG2, ARHGAP33, ARHGAP8, ARHGEF2, ARHGEF9, ARL4A, ARPC4, ARRB2, ASCC3, ASH1L, ASNS, ATF3, ATOH1, ATP1A2, ATP1A3, ATP1B2, ATP2A3, ATP5MK, ATP8A2, ATXN2L, ATXN7L1, AXIN2, B3GALT5, B3GNT7, BAG1, BAG2, BBS9, BCAN, BCAT1, BCL2L1, BCL2L11, BCL2L12, BEND4, BICD1, BKGD, BLOC1S2, BNIP1, BNIP3, BOP1, BRAF, BRD7, BRSK2, BSG, BTRC, BUB1, BUD23, C10orf95, C13orf42, C15orf61, C19orf25, C1QL3, C1orf226, C3orf52, C5orf63, C9orf85, CA12, CA13, CABYR, CACNA1B, CACNB4, CALB1, CALCB, CAMK4, CAMLG, CAPN1, CARD11, CARM1, CARMIL2, CARMIL3, CARS1, CASZ1, CBLL1, CBR1, CBR3, CBS, CCDC112, CCDC169, CCDC170, CCDC172, CCDC86, CCL28, CCNA1, CCNB1IP1, CCNC, CCND1, CD109, CD1D, CD44, CD74, CD8A, CD8B, CD9, CDC42BPA, CDC50B, CDCA7L, CDCP1, CDH1, CDH3, CDHR1, CDK13, CDK5RAP3, CDKL2, CDKN1A, CDS1, CDX1, CDX2, CEBPZOS, CEMIP2, CENPE, CENPT, CENPX, CFAP58, CFAP92, CGAS, CHAC2, CHCHD10, CHEK2, CHGB, CHMP4C, CHORDC1, CHRDL1, CHRM3, CHST7, CIAPIN1, CIRBP, CKMT1A, CKMT1B, CLCC1, CLDN1, CLDN7, CLN8, CLPB, CLU, CMBL, CMKLR1, CMSS1, CNIH3, CNMD, CNTN1, CNTNAP3, CNTNAP3B, COA4, COA8, COL14A1, COL28A1, COPS7A, CORO1A, COTL1, COX10, COX5A, CPNE7, CPT1A, CPXM2, CR2, CREB3L2, CRMP1, CRYBG1, CSMD1, CSNK2B, CTC1, CTCFL, CTH, CTPS1, CTU2, CUTC, CXCL12, CYB5A, CYB5R2, CYCS, CYP2S1, CYP51A1, CYS1, DACT1, DAP3, DAZL, DBNDD1, DCAF12L1, DCAF13, DCLK1, DCPH1, DCTN2, DDB2, DDT, DDX21, DDX25, DDX31, DDX3X, DDX49, DFFA, DGUOK, DHODH, DHRS11, DHRS7, DHX37, DKK4, DMKN, DMXL1, DNAH14, DNAH9, DNAJA3, DNAJA4, DNMT1, DOK3, DONSON, DOP1B, DPEP3, DPH5, DPP4, DPPA2, DPPA3, DPPA4, DPYSL2, DPYSL3, DRAM1, DSC3, DSCC1, DSEL, DSG3, DST, DTD1, DTX3L, DUX4, DVL3, DYNC2I1, DYSF, EAF2, EBAG9, ECHDC1, ECHDC2, ECHDC3, ECPAS, ECSIT, EDAR, EDIL3, EEF1D, EEF1E1, EEF1G, EEF2K, EEIG2, EFEMP1, EIF1, EIF3C, EIF3CL, EIF3M, EIF4A2, EIF4EBP1, EIF4G2, EIF5A, ELAVL2, ELAVL3, ELMOD1, ELOVL1, EMX1, ENOPH1, ENTR1, ENY2, EPB41, EPB41L5, EPHX1, EPRS1, EPS8L2, ERCC8, ERGIC1, ERP29, ERVK3-1, ERVMER34-1, ERVW-1, ESRP1, ESYT2, ETV1, ETV4, EXOC7, EYA3, F13A1, F2RL1, FA2H, FABP5, FADS3, FAM162A, FAM162B, FAM167A, FAM204A, FAM221A, FAM76B, FAS, FASTKD1, FAXC, FBLL1, FBXL13, FBXL6, FBXO22, FBXO40, FCRL5, FDXR, FERMT1, FERRY3, FGD4, FGF11, FGF18, FGF19, FGF8, FGFBP3, FHL1, FIP1L1, FKBP11, FLAD1, FLT4, FNDC3A, FOSL1, FOXB1, FOXH1, FOXL2NB, FRAS1, FRMD5, FST, FUCA2, FUT1, FXYD1, FXYD5, FXYD7, FYRD1, FZD10, G0S2, GABRB2, GABRG1, GABRP, GABRQ, GAP43, GAPDH, GARS1, GART, GBE1, GBX2, GCA, GCLM, GDAP1, GDF15, GFRA1, GGCT, GIPC2, GLB1L3, GLDC, GLS2, GLYR1, GNAI1, GNAO1, GOLGA8T, GOT1, GPAT3, GPATCH2L, GPD1L, GPI, GPM6B, GPR143, GPR160, GPR50, GPT2, GRAMD1A, GRB14, GRB2, GRHL1, GRIA4, GRIN2A, GRIP2, GRPEL2, GRTP1, GSTO1, GSTO2, GSTT2B, GTF2H2, GTF2H2C, GTF2H3, GUCY2C, GZMH, H1-3, H1-4, H2AC16, H2AC17, H2AC8, H2BC11, H2BC18, H2BC7, H3Y1, HACD3, HADH, HAO2, HAS3, HAUS7, HAX1, HBA1, HBA2, HCN2, HDAC9, HEATR1, HERC3, HES2, HES3, HEY2, HGS, HHLA1, HHLA2, HINT1, HK2, HLA-DRA, HNRNPA2B1, HNRNPDL, HOMER2, HOOK2, HOXA1, HPS1, HRH3, HSD17B2, HSD17B4, HSPA4L, HSPA9, HSPD1, HTATIP2, HTR7, IDH1, IDH3A, IDO1, IFRD1, IGFBP2, IGFBPL1, IGSF1, IGSF10, IGSF21, IGSF9B, IKZF4, IL15, IL17RD, IL1RAP, IL6R, ILDR2, ILF3, IMPDH2, INA, INO80C, INPP5B, INPP5D, INSM1, INTS12, INTS13, IPCEF1, IQCB1, IQGAP2, ISCU, ITGA2, ITGA4, ITGA6, ITGB4, ITGB5, ITM2A, ITPRIP, IVD, JAKMIP2, JMJD1C, JPH1, JPH4, KANK1, KAT7, KBTBD8, KCNE4, KCNH8, KCNJ10, KCNJ8, KCNK10, KCNMA1, KCNN2, KCNT2, KDM4E, KDM5B, KHDC1L, KIAA0825, KICS2, KIF17, KIF1A, KIF5A, KITLG, KLF13, KLF18, KLF7, KLHDC4, KLHL34, KLK13, KLRG2, LAMC1, LAMC2, LAMP3, LANCL2, LARGE2, LARP1B, LARP7, LARS1, LAS1L, LCK, LDB2, LDHA, LEFTY1, LETMD1, LHFPL5, LHX4, LIAS, LIF, LIG3, LIMA1, LIN28B, LITAF, LMCD1, LMO3, LMO7, LOC102724023, LOC102724594, LPAR3, LRAT, LRFN5, LRIG1, LRP11, LRRC17, LRRC8D, LRRK1, LSM4, LSM6, LSR, LTAP1, LTO1, LY75, LYAR, LYSMD2, M1AP, MACC1, MAGEA2, MAGEA2B, MAK16, MAL2, MALL, MAOB, MAP1B, MAP2K5, MAP3K21, MAP4, MAPDA, MAPK13, MARCHF3, MARS1, MAT2B, MATK, MATR3, MBNL3, MCC, MCM9, MDGA2, MDM2, MDN1, ME1, ME2, MED10, MEF2B, MET, METTL21A, METTL8, MKX, MLKL, MMP16, MMP9, MMS22L, MNS1, MOB3B, MOCOS, MPI, MPP1, MPPED2, MREG, MRM1, MRPL10, MRPL2, MRPL21, MRPL4, MRPL43, MRPS12, MRPS18B, MRPS5, MRRF, MRS2, MTHFD1, MTHFD1L, MTHFD2, MTM1, MTMR8, MTO1, MTR, MTRES1, MTRF1, MUC19, MVD, MYBBP1A, MYCL, MYEF2, MYO10, MYO19, MYO5B, MYSM1, N4BP2L2, NAA10, NACC1, NADK, NANOG, NANOGP8, NAP1L1, NARS1, NBPF1, NCOA7, NCR3LG1, NDUFA10, NDUFAF4, NDUFS4, NDUFS7, NDUFV3, NEFH, NEFL, NEFM, NELL2, NFE2, NFIA, NFKBIB, NFU1, NFXL1, NHSL1, NHSL3, NIBAN1, NIFK, NIN, NIPA1, NIPA2, NKAPL, NKD1, NKX1-2, NKX6-1, NLE1, NLGN1, NME1, NME2, NMI, NMNAT3, NOB1, NOC3L, NOCT, NODAL, NOP16, NOP2, NOP56, NOP58, NOPCHAP1, NOS1, NOS1AP, NPAS2, NPM3, NPY5R, NQO2, NR3C2, NRARP, NRIP3, NRK, NRROS, NSG1, NSUN2, NT5C3A, NTPCR, NUDCD1, NUDT15, NUP37, NXPH4, NXT2, OGA, OGDHL, OLFM2, ONECUT2, ORC4, OSBPL10, OSBPL1A, OSGEPL1, OVOL1, PABPC3, PAICS, PAIP2, PAK1, PAK1IP1, PALM3, PAPPA2, PARM1, PARP12, PARP8, PAX5, PAXIP1, PCCB, PCDH11X, PCDH18, PCDHA1, PCDHAC1, PCDHGA12, PCDHGA2, PCDHGA6, PCDHGB6, PCK2, PCNX2, PCSK1, PCSK9, PDCD11, PDCD2, PDE5A, PDK1, PDLIM3, PDSS1, PEBP1, PEPD, PEX5L, PFDN2, PFKFB2, PGAM5, PGAP2, PGCKA1, PHACTR1, PHF21B, PHF5A, PHF7, PHGDH, PHKA1, PHLDA1, PHLDA3, PHYH, PI15, PIAS2, PID1, PIK3CB, PIK3R3, PIK3R5, PINK1, PIP4K2A, PIPOX, PITPNC1, PIWIL2, PKLR, PLAAT3, PLBD1, PLCB4, PLCXD2, PLD5, PLEKHA2, PLEKHF1, PLK4, PLP2, PLPP2, PLS1, PMAIP1, PMEL, PMEPA1, PMM2, PNMA2, PNO1, POLG2, POLR1B, POLR1D, POLR1E, POLR1G, POLR3C, POLR3D, POLR3E, POLR3G, POTEF, POU5F1, PPARGC1B, PPCDC, PPIA, PPID, PPIP5K1, PPM1E, PPM1J, PPP1R14C, PPP1R2, PPP2R1B, PPRC1, PRAMEF12, PRDM1, PRDX1, PREX2, PRICKLE1, PRKAG1, PRKAR1A, PRKCG, PRKCQ, PRKG1, PRKG2, PRKRA, PRKX, PRMT8, PROM1, PROSER1, PRR15, PRR3, PRSS16, PRUNE2, PSAT1, PSD3, PSMB10, PSMC3, PSMD7, PSMD9, PSMG4, PSPH, PTCHD1, PTGES3, PTP4A1, PTP4A2, PTPRZ1, PTRH2, PUS1, PYCR2, PYGL, QRSL1, QTMAN, RAB12, RAB33B, RAB38, RAB39A, RAB3C, RAB3IP, RAB6B, RABEPK, RABGAP1L, RABGGTB, RAC3, RAG1, RALGPS1, RAPGEF4, RARRES2, RASEF, RASGRF2, RASGRP2, RASGRP4, RASIP1, RASSF4, RBBP6, RBBP8, RBM28, RBM39, RBM46, RBMS3, RBP1, RBP7, RCL1, RCN3, RDH11, RELL1, RETSAT, RFLNA, RFPL2, RFPL4B, RGMA, RGMB, RGS10, RGS16, RGS7BP, RIMKLA, RIMS4, RIOK1, RMND5B, RNASET2, RNF144B, RNF168, RNF175, RNF19B, RNF220, RNF41, RNF43, RNF7, RPF2, RPL12, RPL14, RPL17, RPL21, RPL22L1, RPL24, RPL26, RPL27, RPL28, RPL3, RPL31, RPL34, RPL35A, RPL36, RPL37, RPL37A, RPL39L, RPL41, RPL6, RPL8, RPS14, RPS15A, RPS17, RPS24, RREB1, RRM1, RRM2B, RRP12, RRP15, RRS1, RSKR, RTCA, RTN4IP1, RTP1, RUMY1, RWDD4, SALL3, SAMD12, SAP18, SARNP, SARS1, SCARB1, SCFD2, SCG3, SCGB3A2, SCLY, SCN9A, SDAD1, SDC1, SDHAF3, SEC11A, SEC31A, SELENOS, SEMA3C, SEMA3E, SEPTIN6, SERAC1, SERHL2, SERINC5, SERPINB1, SERPINI1, SESN1, SESN2, SESTD1, SETD4, SFR1, SFRP2, SGCD, SGPP2, SH2B3, SHC3, SHISA9, SHMT2, SIN3B, SIPA1L1, SKA3, SKAP2, SKOR1, SKOR2, SKP1, SLC15A3, SLC16A12, SLC16A7, SLC17A5, SLC18B1, SLC1A2, SLC1A4, SLC1A5, SLC1A6, SLC22A23, SLC25A12, SLC25A21, SLC25A32, SLC25A4, SLC25A6, SLC27A5, SLC2A1, SLC34A2, SLC35F1, SLC37A1, SLC38A1, SLC38A5, SLC3A2, SLC43A1, SLC47A1, SLC52A3, SLC6A15, SLC6A7, SLC7A1, SLC7A11, SLC7A5, SLC9A7, SLC9B2, SLCO4C1, SLCO5A1, SLX9, SMARCA2, SMARCA4, SMG1, SMPD3, SMYD2, SNAI3, SNRPN, SNX9, SOD2, SOHLH2, SORL1, SOX14, SOX8, SP5, SP8, SP9, SPAG6, SPATA18, SPINK5, SPINT1, SPMIP9, SPOCK1, SREBF1, SRI, SRPX, SSBP2, SSTR1, ST14, ST6GALNAC5, ST8SIA3, ST8SIA5, STAG3, STAMBPL1, STC2, STK40, STOX2, SUB1, SUGT1, SUPT16H, SUPT20H, SURF2, SYNE2, SYNPO2, SYPL2, SYT1, SYT13, SYT14, SYT9, TAC1, TACR1, TACR3, TAF11L11, TAF11L12, TAF12, TAF1D, TAP1, TAP2, TARDBP, TARS1, TBC1D23, TBC1D30, TBC1D4, TBP, TBXT, TCF12, TCF19, TCF24, TCF4, TCF7, TCOF1, TCP1, TCTA, TERT, TES, TESMIN, TEX14, TFCP2L1, TFPI, TGFA, THAP1, THBS2, THEM4, TIGAR, TIMM21, TIMM44, TIMM50, TIMM9, TIMMDC1, TIMP4, TKT, TLCD3B, TLL2, TM7SF3, TM9SF2, TMEM120A, TMEM132C, TMEM151A, TMEM154, TMEM161B, TMEM18, TMEM198, TMEM200A, TMEM215, TMEM242, TMEM250, TMEM267, TMEM38A, TMEM62, TMSB4Y, TMX2, TNFRSF10A, TNFRSF10C, TNFRSF11B, TNFRSF1B, TOMM40, TOX, TOX3, TP53, TPD52, TPD52L2, TPRX1, TRA2A, TRABD2A, TRAK1, TRAPPC10, TRAPPC2L, TRIM14, TRIM22, TRIM25, TRIM36, TRIM4, TRIM43, TRIM43B, TRIM49, TRIM49B, TRIM49C, TRIM49D1, TRIM49D2, TRIM51, TRIM6, TRIM64, TRIM64B, TRIM69, TRIM9, TRMT1, TRMT61A, TRPM3, TSC22D3, TSEN15, TSKU, TSLIG1, TSPAN13, TSPAN5, TTC14, TTC29, TTC39B, TTLL7, TUBA4A, TUBB2A, TUBB2B, TULP1, TXLNG, TXNDC12, TXNL4A, TXNL4B, TXNRD1, U2AF1L4, UAP1L1, UBE2D2, UBR4, UCMA, UGP2, UGT8, UNC5D, UNC79, UNC93A, UNK, UPF3A, UPF3B, UPP1, UQCRH, URB1, USO1, USP15, USP22, USP36, USP37, USP45, USP7, UTF1, UTP20, UTP4, UTP6, VARS1, VASH2, VCAN, VPS45, VSIG10, VSNL1, VWA2, VWCE, WARS1, WDR1, WDR27, WDR3, WDR4, WDR72, WDR74, WIF1, WIPF3, WNK2, WNT10B, WNT5B, WRAP73, WSCD1, XPOT, YARS1, YBX3, YEATS2, YOD1, YTHDF3, ZC3HAV1, ZCCHC4, ZDHHC14, ZDHHC22, ZFAND1, ZFAND2A, ZFHX3, ZFP42, ZFP64, ZFP69B, ZIC1, ZIC2, ZIC5, ZNF157, ZNF165, ZNF169, ZNF195, ZNF219, ZNF296, ZNF3, ZNF30, ZNF37A, ZNF385C, ZNF391, ZNF483, ZNF485, ZNF501, ZNF518A, ZNF577, ZNF589, ZNF695, ZNF732, ZNF74, ZNF76, ZNF860, ZNF878, ZNF90, ZNFX1, ZNRF3, ZSCAN10, ZW10, ZWILCH, ZXDC, ZYG11A

Column: develop-150-201899-Dataset2.xlsx-M_v_CM_CM_up-ext_gene
Caption: Click here for additional data file
Genes (1791): ABAT, ABCA1, ABCA4, ABCA7, ABCC4, ABCD4, ABHD14A, ABHD17A, ABR, ABTB1, ABTB2, ACADSB, ACADVL, ACHE, ACIN1, ACKR3, ACLY, ACOX2, ACOX3, ACSF2, ACSM1, ACTA1, ACTB, ACTC1, ACTN1, ACTN3, ACVR1B, ADA, ADAM10, ADAM12, ADAM19, ADAMTS12, ADAMTS17, ADAMTS18, ADAMTS3, ADARB2, ADCY6, ADCY7, ADD1, ADD3, ADGRA2, ADGRB1, ADGRB2, ADGRD1, ADRA1B, ADSS1, AFAP1, AFF3, AGBL5, AGL, AGPAT2, AGPAT4, AGRN, AHNAK, AIFM3, AJM1, AJUBA, AKAP8L, AKT1, ALDH2, ALPK2, ALPK3, AMER2, AMER3, AMHR2, AMIGO2, AMOT, AMOTL2, ANGPT2, ANGPTL2, ANK2, ANKH, ANKMY2, ANKRD1, ANKRD33B, ANO1, ANPEP, ANXA2, ANXA6, AP1G2, APCDD1L, APELA, APLNR, APLP2, APOA1, APOA2, APOB, APOBEC3G, APOC1, APOL6, APP, ARF5, ARFGAP1, ARFIP2, ARHGAP24, ARHGAP28, ARHGAP31, ARHGAP32, ARHGAP40, ARHGAP42, ARHGAP5, ARHGEF10L, ARHGEF15, ARHGEF16, ARHGEF17, ARHGEF25, ARHGEF7, ARID1A, ARL13B, ARL2BP, ARL4D, ARMH4, ARPC5, ARRB2, ARSB, ARSD, ARSL, ASIC1, ASXL1, ASXL3, ATG16L2, ATL2, ATP11B, ATP2B4, ATP5F1C, ATP6V0D2, ATP7B, ATP8A1, ATP9A, ATXN2, ATXN7L3B, AUTS2, AXL, AZIN2, B3GALT6, B3GAT1, B3GLCT, B3GNT8, B3GNT9, B4GALNT3, B4GALNT4, B4GALT1, BACE1, BAD, BAHCC1, BAMBI, BCAR1, BCAR3, BCAS3, BCL3, BCL7C, BCL9L, BCLAF1, BCORL1, BCR, BDH2, BEX4, BGN, BICRA, BIN1, BIRC2, BLCAP, BMF, BMP1, BMP10, BMP2, BMP4, BMP5, BMP6, BMPER, BNC1, BOC, BRAT1, BRD3OS, BSDC1, BST2, C10orf71, C14orf132, C1QTNF1, C3, C4orf50, C5, C8orf48, C8orf58, CA11, CA2, CABLES2, CABS1, CACNA2D2, CACNG4, CACNG7, CADM1, CALB1, CALCOCO1, CALHM5, CALM3, CAMK2N1, CAP2, CAPN13, CAPN2, CAPN9, CARS2, CASD1, CASP6, CAST, CASTOR2, CAVIN3, CBFB, CBLB, CBLN2, CBX1, CBX7, CBX8, CCDC102A, CCDC126, CCDC14, CCDC141, CCDC160, CCDC183, CCDC34, CCDC57, CCDC71L, CCDC74B, CCDC92, CCHCR1, CCKBR, CCL2, CCN1, CCN2, CCND3, CCNG2, CCNL1, CCNL2, CD163L1, CD177, CD248, CD34, CD37, CD59, CD99, CD99L2, CDC37, CDC42EP1, CDC42EP4, CDH11, CDH12, CDH18, CDH2, CDH20, CDH22, CDH23, CDH24, CDH4, CDH6, CDK10, CDK14, CDK5RAP3, CDKN1C, CDKN2B, CELF2, CELSR1, CENPB, CENPT, CEP164, CERCAM, CERS6, CETN2, CFAP221, CFAP410, CFAP95, CFC1, CGGBP1, CGN, CGNL1, CHAD, CHD3, CHD4, CHD6, CHD9, CHL1, CHMP6, CHPF2, CHRD, CHRM4, CHRNA3, CHRNB4, CHST11, CHST14, CHST3, CHST9, CHTF18, CIC, CIROP, CKAP2, CKM, CLCF1, CLDN4, CLEC16A, CLIP3, CLIP4, CLK1, CLK2, CLSTN2, CLSTN3, CLTB, CLTC, CLVS2, CLXN, CNKSR3, CNN1, CNN3, CNNM1, CNOT10, CNTNAP2, COBLL1, COL13A1, COL18A1, COL19A1, COL1A1, COL23A1, COL2A1, COL3A1, COL4A1, COL4A2, COL4A5, COL4A6, COL5A1, COL6A1, COL6A2, COL6A6, COL7A1, COL9A2, COL9A3, COLEC12, COP1, COPG2, CPAMD8, CPE, CPLX2, CPS1, CPT1B, CPZ, CRABP2, CRB2, CREB3L1, CREB3L2, CREBRF, CRIM1, CRIP1, CRIP2, CRYM, CSF3R, CSPG4, CST1, CST2, CSTPP1, CTDSP1, CTIF, CTNNA2, CTNNB1, CTNNBL1, CTNND1, CTSH, CTSK, CTSV, CTTN, CTXN1, CUBN, CUL7, CUX1, CXCR4, CXXC4, CXXC5, CYB5D1, CYB5R2, CYBC1, CYGB, CYP1B1, CYP26A1, CYP27A1, CYP4X1, CYTH2, DAAM1, DAB2, DAB2IP, DACT3, DAG1, DAPK3, DCAF5, DCAF8, DCC, DCHS1, DCTN3, DCUN1D3, DDAH2, DDHD1, DDIT4L, DDX17, DDX47, DEDD2, DENND11, DENND2A, DENND2B, DENND2C, DENND6B, DEPDC7, DGAT2, DGKI, DGKK, DIABLO, DIAPH2, DIO2, DIO3, DISP3, DIXDC1, DLC1, DLG5, DLGAP2, DLGAP4, DLK1, DLL3, DLX3, DMRTA2, DMTF1, DMTN, DNAH2, DNAJB5, DNAJB9, DNAJC1, DNAJC25-GNG10, DNAJC6, DNMBP, DNMT3B, DOCK1, DOK4, DOK6, DRD2, DSC2, DSCAML1, DTNA, DTNB, DTX1, DUSP4, DUSP5, DUSP6, DYNC1I1, DYNLT3, DYRK1B, DZIP1L, E2F8, EBF2, ECE1, ECM1, EDC4, EDN1, EDNRB, EED, EEPD1, EFEMP2, EFHD2, EFNA1, EFNA2, EFNB1, EFNB3, EFS, EGF, EGFLAM, EGLN2, EGLN3, EHBP1L1, EHD3, ELF4, ELFN1, ELMO1, ELMOD3, ELN, ELOVL1, ELP2, EMILIN1, EMILIN2, EMILIN3, EML1, EMP2, ENC1, ENHO, ENTPD4, EOMES, EPB41, EPB41L1, EPB41L3, EPCAM, EPHA4, EPHB2, EPHB3, EPHB6, EPM2AIP1, EPOR, EPSTI1, ERBB2, ERBB4, ERCC1, ERRFI1, ERV3-1, ETV5, ETV6, EVA1B, EVC, EXOC1L, EXPH5, EXT1, F10, FADS6, FAM110D, FAM114A1, FAM171A2, FAM184A, FAM193B, FAM20A, FAM219B, FAM222A, FAM229A, FAM234B, FAM43A, FAM78A, FAM89A, FANCI, FANK1, FASTK, FAT2, FBF1, FBLN1, FBLN2, FBLN7, FBN1, FBN2, FBRS, FBXL19, FBXL20, FBXO34, FBXW5, FBXW8, FERMT2, FEZ1, FGA, FGD6, FGF10, FGF12, FGF17, FGFR1, FGFR2, FGFR3, FGFRL1, FIGNL2, FILIP1L, FJX1, FKBP9, FLNA, FLNC, FLRT2, FLRT3, FLT1, FMN2, FMOD, FN1, FNDC10, FNDC3B, FNDC4, FOLR1, FOXA1, FOXA2, FOXC1, FOXC2, FOXD3, FOXF1, FOXI2, FOXI3, FOXL1, FOXO1, FOXP4, FPGT, FRAT1, FREM1, FREM3, FRG1, FRMD4A, FRMD6, FRZB, FSD1L, FSHR, FSTL1, FUOM, FURIN, FUT8, FXYD6, FZD2, FZD4, FZD5, FZD8, GABARAP, GABBR1, GABRE, GADD45B, GALC, GALNT17, GALNT18, GALNT7, GAMT, GAS1, GAS6, GAS7, GASK1B, GATA2, GATA3, GATA4, GATA5, GATA6, GCNT4, GDF10, GDF11, GDPD5, GGT5, GHR, GIGYF1, GIPR, GJA4, GJA5, GLCCI1, GLIPR2, GLIS1, GLIS3, GLUL, GMPR, GNAI1, GNAI2, GNAS, GNAZ, GNG11, GNG7, GOLM2, GORASP1, GP1BB, GPAT4, GPATCH11, GPC1, GPC3, GPR107, GPR108, GPR137C, GPR162, GPR55, GPR78, GPRC5C, GPRIN2, GPSM1, GPSM2, GRAP2, GREB1L, GREM1, GREM2, GRHL3, GRIK3, GRIN2B, GRIN3B, GRK5, GRM2, GRM3, GRPR, GSE1, GSN, GSTA2, GTF2I, GYPA, GYPB, GYPC, GYPE, GYS1, H1-10, H2AX, H6PD, HABP2, HACL2, HAND1, HAND2, HAPLN1, HAPLN4, HAS2, HBP1, HCN1, HDAC1, HDAC7, HDGF, HDHD3, HECA, HECTD3, HEG1, HELZ2, HEPH, HES1, HEXB, HEXIM1, HGSNAT, HHIP, HHIPL2, HIPK1, HLA-C, HLX, HMG20B, HMGB1, HMGB2, HMGCR, HMGCS1, HMGN2, HMGXB4, HMX1, HNF1B, HNF4A, HNMT, HNRNPA2B1, HNRNPH1, HOMEZ, HOXB2, HOXB3, HP1BP3, HPN, HPS6, HRC, HRH2, HS3ST1, HS3ST3A1, HS6ST1, HS6ST2, HSFX2, HSPB8, HSPG2, HTRA1, HVCN1, HYAL2, HYCC1, HYCC2, ID1, ID2, ID3, ID4, IER5, IER5L, IFI27L2, IFT27, IFT43, IFT70A, IGDCC3, IGDCC4, IGF2, IGF2BP2, IGFBP5, IGFBP6, IGSF3, IHH, IL11, IL11RA, IL13RA1, IL1R1, IL1RAPL1, IL6ST, ILF3, INF2, INPP4A, INPPL1, INSR, INSRR, INTS3, IP6K2, IQSEC2, IRX1, IRX3, IRX5, ISL1, IST1, ITGA11, ITGA5, ITGA8, ITGA9, ITGAV, ITGB8, ITIH5, ITLN2, ITPKB, JAK2, JAKMIP1, JAKMIP2, JCAD, JKAMP, JPH2, JUN, JUND, JUP, KALRN, KANK2, KAT7, KATNBL1, KAZN, KCNA1, KCNA5, KCNC3, KCNC4, KCNG1, KCNJ12, KCNJ4, KCNJ5, KCNK1, KCNK12, KCNK13, KCNMB4, KCP, KDELR3, KDM6B, KEL, KHDRBS1, KIAA0513, KIAA1549L, KIF19, KIF22, KIF26A, KIF26B, KIF5C, KIFAP3, KIRREL1, KIT, KLF1, KLF6, KLF8, KLHDC7A, KLHDC8B, KLHL14, KLHL17, KLHL4, KLHL5, KLHL7, KLHL9, KMT5C, KRI1, KRT18, KRT19, KRT8, KRT80, KTN1, L1CAM, LAMA1, LAMA5, LARP7, LATS2, LAYN, LBH, LDB1, LDHA, LDOC1, LEFTY2, LEMD2, LEPR, LEPROT, LFNG, LGALS12, LGI2, LGMN, LGR4, LGR5, LHFPL2, LHFPL6, LHX1, LIFR, LIMS2, LIN7A, LIPG, LIPH, LIX1, LIX1L, LLGL1, LMBR1L, LMTK3, LOC102724197, LOX, LOXL1, LPGAT1, LRATD2, LRIG3, LRP10, LRP1B, LRP2, LRP5, LRP6, LRP8, LRRC15, LRRC23, LRRC32, LRRC41, LRRC55, LRRFIP1, LRRN3, LRRN4, LRRTM1, LTBP1, LTBP2, LTBP4, LUM, LUZP2, LXN, LY6E, LYNX1, LZTFL1, LZTS1, LZTS2, MAB21L2, MACROH2A1, MACROH2A2, MAF, MAFA, MAFB, MAGEA11, MAGEA2, MAGEB17, MAGEB3, MAGED1, MAGED2, MAGED4, MAGED4B, MAGEE1, MAGEF1, MAGEH1, MAGEL2, MAGI3, MALT1, MAML3, MAN1A1, MAN1A2, MAN2B2, MANEA, MAP1A, MAP1LC3A, MAP3K20, MAP3K5, MAP6, MAP7D1, MAPK10, MAPK12, MAPK4, MAPK8IP3, MARCHF6, MARK3, MARK4, MATCAP1, MBD5, MCC, MDFI, MDK, MED13L, MEGF6, MEGF9, MEIS1, MEIS2, MEIS3, MELTF, MESP1, MESP2, METTL17, MFAP2, MFAP4, MGAT3, MGAT5, MGST2, MIB2, MICAL1, MICAL2, MID1, MLYCD, MMP14, MMP15, MMP2, MMP23B, MN1, MOB3A, MOBP, MOK, MORC3, MOV10, MRC2, MSANTD3-TMEFF1, MSMO1, MSX1, MSX2, MTCL2, MTERF2, MTURN, MTX1, MUC4, MXD4, MXI1, MXRA5, MXRA7, MXRA8, MYADM, MYCN, MYL3, MYL4, MYL6, MYL7, MYL9, MYLK3, MYO10, MYO3A, MYOCD, MYOF, MYORG, MYRF, NAA38, NAP1L3, NAP1L5, NAV1, NBPF14, NBPF20, NBPF8, NBPF9, NBR1, NCAM1, NCAN, NCCRP1, NCOA1, NDNF, NEBL, NECAB1, NECTIN2, NECTIN3, NEK2, NEK7, NEO1, NES, NETO2, NFATC1, NFKBIA, NFRKB, NGEF, NGFR, NHERF1, NHSL2, NID2, NINL, NIPAL3, NISCH, NLGN2, NLGN4X, NME4, NME5, NMNAT2, NNAT, NNT, NOD1, NOL4L, NOTCH2, NPC2, NPEPL1, NPHP3, NPIPA1, NPIPA9, NPPA, NPPB, NR0B1, NR1D2, NR3C1, NRCAM, NRG1, NRG2, NRIP1, NRP1, NRP2, NSMCE3, NSUN3, NT5C2, NTN1, NTN4, NTRK1, NUAK2, NUCB2, NUDT4, NUMA1, NUSAP1, NUTM2D, NXPH2, NXPH3, NYNRIN, OAF, OBI1, OBSL1, OGFOD3, OLFML1, OLFML2A, OPTN, ORAI1, ORAI2, ORAI3, ORC6, OSBPL3, OSCP1, OTUD1, OTX1, OTX2, P3H2, P3H3, P3H4, PABIR3, PABPN1, PALLD, PALM, PANX2, PAPPA, PAPSS1, PARD3, PAX7, PBRM1, PBX1, PBX2, PBXIP1, PCBP2, PCDH10, PCDH17, PCDH7, PCDHGA10, PCDHGC3, PCED1A, PCMTD1, PCMTD2, PCSK7, PDCD4, PDCD5, PDE11A, PDE1C, PDE3A, PDE4A, PDE4D, PDE4DIP, PDGFB, PDGFRA, PDGFRB, PDIK1L, PDK2, PDLIM7, PDXDC1, PDZD2, PDZK1, PEAR1, PEG10, PERP, PET100, PFKL, PFKM, PFN2, PGA3, PGA4, PGA5, PGGHG, PHACTR2, PHC1, PHC2, PHF12, PHF21A, PHLDB1, PHLDB2, PIEZO1, PIGN, PIGX, PIP5K1C, PITPNM1, PITX1, PKD2, PKDCC, PKM, PKNOX2, PKP2, PLCB1, PLCE1, PLCG1, PLCXD3, PLEC, PLEKHA1, PLEKHA6, PLEKHB1, PLEKHG2, PLEKHJ1, PLEKHM3, PLEKHO1, PLIN3, PLLP, PLOD1, PLPP1, PLPP4, PLPP7, PLPPR3, PLXNA1, PLXNA2, PLXNA4, PLXNB1, PLXNC1, PMP22, PNKP, PNMA8B, PNPLA2, PNPLA6, PNRC1, POFUT2, POGZ, POLI, POLR3H, PON2, POSTN, POTEC, POU2AF1, PPA2, PPDPF, PPFIBP1, PPFIBP2, PPIP5K2, PPP1R1A, PPP1R1B, PPP1R3D, PPP1R9B, PPP4R2, PRAG1, PRDM1, PRDM6, PREPL, PREX1, PRKAR1A, PRKAR1B, PRKCB, PRKD1, PROB1, PRODH, PROS1, PRPF39, PRR29, PRRG4, PRRT1B, PRRT2, PRRT3, PRSS2, PRSS23, PRTG, PSD2, PSD4, PSKH2, PSTPIP2, PTBP1, PTCH1, PTGIS, PTGR1, PTGS1, PTH1R, PTMS, PTOV1, PTPA, PTPN13, PTPN5, PTPRJ, PTPRM, PTPRS, PTPRU, PUM1, PVR, PWWP2B, PXK, PYGO1, PYM1, QKI, RAB11FIP3, RAB15, RAB17, RAB27A, RAB31, RAB32, RAB36, RAB3B, RAB40C, RAB5B, RABL2A, RABL6, RAD17, RAD51D, RADIL, RAF1, RAI1, RAI14, RALB, RAPGEF2, RAPGEFL1, RARA, RARB, RARG, RASGEF1B, RASGRP1, RASGRP3, RASL10B, RASL12, RASSF10, RBBP8NL, RBIS, RBM20, RBM23, RBM24, RBM3, RBM45, RBM4B, RBM5, RBM6, RC3H2, RCAN1, RCC1L, RCOR3, RCSD1, RECK, RELN, RGL1, RGPD6, RGS12, RGS3, RGS4, RGS5, RHBDD2, RHBDF1, RHOBTB2, RHOBTB3, RHOC, RHPN1, RILPL1, RING1, RIPOR2, RIPPLY1, RNASEL, RNF103, RNF152, RNF19A, RNF40, RNPEPL1, ROR2, RPL21, RRAGB, RRBP1, RSPRY1, RSRP1, RTL5, RTL8C, RTN1, RTN4RL1, RUNX1, RUSF1, RXRA, S100A13, S100A14, S100A16, SACK1D, SALL1, SALL2, SAMD11, SAMD15, SAMD3, SAMTOR, SART3, SBF2, SBSPON, SC5D, SCAF11, SCAMP4, SCAND3, SCD5, SCGB1A1, SCRN2, SCUBE3, SDC2, SDC3, SDC4, SDK2, SEC14L1, SEC14L2, SEL1L, SELENON, SELENOP, SEMA3E, SEMA3F, SEMA3G, SEMA4A, SEMA4C, SEMA4G, SEMA5B, SEMA6B, SEMA6C, SEMA6D, SEPTIN3, SEPTIN5, SEPTIN9, SERHL2, SERINC1, SERINC3, SERPINE1, SERPINE2, SERTAD2, SERTAD3, SETBP1, SETD7, SEZ6L, SFRP1, SFRP5, SGK1, SGSH, SGSM2, SGSM3, SH2D2A, SH3BP4, SH3BP5, SH3GLB2, SH3PXD2A, SH3RF2, SH3TC1, SHB, SHC2, SHD, SHF, SHISA2, SHROOM4, SIX3, SKA2, SKIDA1, SKIL, SLC12A7, SLC16A10, SLC16A13, SLC18B1, SLC25A29, SLC25A36, SLC25A37, SLC25A53, SLC27A6, SLC28A2, SLC28A3, SLC29A4, SLC2A12, SLC35A3, SLC35E4, SLC35F3, SLC36A4, SLC38A10, SLC38A3, SLC39A4, SLC40A1, SLC44A5, SLC46A3, SLC4A11, SLC4A2, SLC4A8, SLC5A9, SLC66A2, SLC6A20, SLC7A14, SLC7A2, SLC7A3, SLC7A7, SLC9A3, SLC9A9, SLFN13, SLIT1, SLIT2, SLIT3, SLITRK2, SLITRK4, SMAD4, SMAD6, SMAD7, SMAD9, SMAGP, SMARCA1, SMARCD3, SMIM10L2B, SNAI1, SNAI2, SNF8, SNRPN, SNX1, SOAT1, SOCS3, SORBS2, SORCS2, SOX17, SPA17, SPAG16, SPARC, SPATA6, SPATS2, SPATS2L, SPEG, SPHK1, SPIRE1, SPMIP1, SPOCK3, SPRED3, SPRY3, SPRY4, SPSB1, SPSB4, SPTAN1, SRC, SREBF2, SRGAP2, SRRT, SRSF11, SRSF2, SRSF5, SRSF9, SRY, SSBP3, SSBP4, SSH3, ST3GAL1, ST3GAL2, ST3GAL3, ST6GAL1, ST6GALNAC2, ST6GALNAC3, ST8SIA1, ST8SIA2, STAG3, STARD3NL, STARD9, STEAP1B, STK25, STMN1, STOM, STON1, STT3A, SUFU, SULF2, SUN2, SUPT20H, SVEP1, SVIL, SYNDIG1, SYNDIG1L, SYNE3, SYNGR1, SYNPO, SYT4, SYTL5, TAF1C, TAF6, TAFA5, TAGLN, TAGLN2, TANC2, TASOR, TBC1D12, TBR1, TBX2, TBX20, TBX3, TCEAL8, TCEAL9, TCERG1L, TCF12, TCF19, TCF21, TCF25, TCF7L2, TCIM, TCP11L2, TEAD2, TEAD3, TENM4, TFAP2A, TFG, TFPI, TGFB1, TGFB2, TGFBR3, TGIF1, TGIF2, THBS1, THNSL2, TIMP3, TIPARP, TIPE1, TLE2, TLE5, TM4SF18, TMC1, TMC6, TMCO1, TMEFF1, TMEM100, TMEM121B, TMEM123, TMEM132A, TMEM132B, TMEM132D, TMEM132E, TMEM141, TMEM150C, TMEM164, TMEM175, TMEM18, TMEM185A, TMEM185B, TMEM200B, TMEM250, TMEM35B, TMEM51, TMEM53, TMEM54, TMEM59, TMEM64, TMEM67, TMEM86A, TMEM88, TMEM98, TMOD1, TMPRSS11E, TMPRSS13, TMPRSS9, TMSB15A, TMSB15B, TMT1A, TMTC2, TNC, TNFRSF11A, TNFSF14, TNK2, TNNC1, TNNI1, TNNT1, TNPO2, TNR, TNRC18, TOM1L2, TP53BP1, TP53I11, TPM1, TPM2, TPP1, TRABD2B, TRAM2, TRH, TRIM17, TRIM24, TRIM38, TRIM41, TRIM45, TRIM5, TRIOBP, TRMT44, TRNAU1AP, TRO, TRPC4, TRPC6, TRPV3, TSC22D1, TSC22D4, TSKU, TSPAN12, TSPAN14, TSPAN3, TSPAN8, TSPYL4, TTC23, TTC3, TTLL3, TTN, TTYH2, TUBA1A, TUNAR, TWIST1, TWSG1, TXNDC16, TYK2, TYRO3, U2AF1, UBA5, UBALD2, UBE2H, UBE2Z, UBE3B, UBL4A, UBTF, UBXN8, UHRF1, ULK1, ULK2, UNC5B, UNCX, USP21, USP35, USP37, USP9X, VAPA, VASH1, VCL, VEGFA, VEZT, VIL1, VIM, VIPR2, VPS41, VSTM2L, VTN, VWA1, VWA5A, VWA5B2, VWF, WDR11, WDR13, WDR19, WDR86, WDR93, WFIKKN1, WIPF1, WIPI2, WLS, WNK1, WNT11, WNT2B, WNT3, WNT4, WNT5A, WNT8A, WNT9B, WSB1, WTIP, WWC3, XXYLT1, XYLT1, YIPF4, YPEL1, YPEL2, ZAP70, ZBED6, ZBTB16, ZBTB22, ZBTB42, ZBTB46, ZBTB47, ZC3H11A, ZC3H12B, ZCCHC24, ZEB1, ZEB2, ZER1, ZFAND5, ZFC3H1, ZFPM1, ZFY, ZIC3, ZMIZ1, ZMYND8, ZNF117, ZNF124, ZNF189, ZNF214, ZNF217, ZNF287, ZNF3, ZNF316, ZNF319, ZNF324, ZNF334, ZNF385A, ZNF385B, ZNF395, ZNF396, ZNF436, ZNF467, ZNF521, ZNF585A, ZNF608, ZNF618, ZNF629, ZNF664, ZNF740, ZNF765, ZNF780A, ZNF784, ZNF785, ZNF792, ZNF813, ZNF83, ZNF853, ZSCAN25, ZSWIM6, ZSWIM8, ZYX
